Source: Rummagene, which extracts columns of genes from supplementary tables. Genes are given as human symbols even where the study used another organism, and not in the table's order.

Genes (9): GAPDH, ABCB11, SOX9, CYP1A2, HNF4A, ALB, CYP7A1, HGF, PROM1
Column: 13287_2024_3877_MOESM1_ESM.docx-0-Gene_Aliases

Genes (9): CYP7A1, CYP1A2, GAPDH, HGF, ABCC2, HNF4A, ALB, PROM1, ABCB11
Column: 13287_2024_3877_MOESM1_ESM.docx-0-Gene_symbol

Paper: PMC11346037
